Gene lists read by software from the paper's tables and supplementary files (Rummagene). Names were converted to human gene symbols, whatever the organism studied; row order is not kept.

Genes (695): ABCA2 ABCD3 ABCE1 ACOT8 ACSL3 ACSL4 ACTB ACTBL2 ACTC1 AFF1 AFG3L2 AGK AHCYL2 AIFM1 AIP AKAP8 AKAP8L AKAP9 ALDH3A2 ALYREF ANK3 ANKRD17 ANKRD34B ARAF ARF4 ARGLU1 ARV1 ASCC3 ATAD3A ATP1A1 ATP1A3 ATP2A2 ATP2B1 ATP5F1A ATP5F1B ATP5F1C ATP5MK ATP5PF ATP5PO ATP8B2 ATP9B ATRNL1 ATXN2L AZGP1 BAG2 BAG4 BAG5 BAG6 BCLAF1 BCO2 BEX5 BIRC2 BIRC3 BSG BYSL C1D C1QBP CACNA1F CAD CALM3 CALU CCDC180 CCDC184 CCT2 CCT3 CCT5 CCT8 CDC37 CDC42BPB CDC42EP1 CDKAL1 CDS2 CENPB CEP350 CEPT1 CHAMP1 CHCHD3 CILK1 CIP2A CKAP4 CKB CLN6 CLTC CNBP COQ8B COXFA4 CPSF1 CPSF2 CSF1R CSNK2B CTCF CTPS1 CUL3 DAP3 DARS1 DCAF7 DCD DDB1 DDOST DDX1 DDX17 DDX18 DDX20 DDX21 DDX24 DDX3X DDX41 DDX5 DDX50 DDX56 DDX6 DGKE DHCR24 DHCR7 DHX15 DHX30 DHX9 DIABLO DKC1 DLAT DNAH10 DNAJA1 DNAJA2 DNAJA3 DNAJB1 DNAJB11 DNAJB12 DNAJC10 DNAJC7 DPM1 DROSHA DSTYK DYNC1H1 DYNLL1 DYRK1A EEF1A1 EEF1G EEF2 EIF2AK3 EIF3D ELOB EMD EPRS1 ERH ESCO2 ESYT2 ETV6 EVPL EWSR1 FAF2 FANCD2 FAR1 FARSA FASN FAU FBL FBLL1 FBXO28 FBXW11 FBXW7 FDFT1 FKBP5 FKBP8 FLNA FNTA FNTB FUS FYCO1 GAPDH GAR1 GCN1 GFAP GGT7 GLUD1 GMIP GNAI2 GNAS GNB1 GNL2 GNL3 GOLGA3 GOLIM4 GOLM1 GPATCH4 GPATCH8 GRAMD1A GTF3C1 GTPBP4 H1-10 H1-2 H2AC8 H2BC12 H3C1 H4C6 HACD3 HADHA HAX1 HBA1 HBB HERC5 HIF1AN HIP1 HLA-A HLA-B HLA-C HNRNPA0 HNRNPA1 HNRNPA2B1 HNRNPAB HNRNPF HNRNPH1 HNRNPH2 HNRNPH3 HNRNPK HNRNPM HNRNPR HNRNPU HNRNPUL1 HOMER1 HP HS2ST1 HSD17B12 HSP90AA1 HSP90AB1 HSP90B1 HSPA1A HSPA1L HSPA2 HSPA4 HSPA5 HSPA6 HSPA8 HSPA9 HSPD1 HSPH1 HTRA2 HUWE1 IFT70A IKBKG IKZF3 ILF2 IMMT IPO5 IPO7 IRAK1 IRS4 ISYNA1 ITPKB ITPR3 JAKMIP3 KANK2 KIF5C KLHL12 KLHL22 KLHL26 KNSTRN KPNA2 KPNB1 KRI1 KRR1 KTN1 LARS1 LAS1L LBR LGALS3BP LPCAT1 LRPPRC LRRC59 LRRC7 LSM14A LSP1 LTV1 MAGED2 MAGI2 MAP3K14 MAP7D1 MASP1 MATR3 MAZ MCM3 MCM3AP MCM7 MCMBP MEPCE MICOS13 MLF2 MMS19 MOGS MRPL12 MRPL37 MRPS11 MRPS12 MRPS14 MRPS15 MRPS16 MRPS17 MRPS18B MRPS2 MRPS21 MRPS22 MRPS23 MRPS24 MRPS25 MRPS26 MRPS27 MRPS28 MRPS31 MRPS33 MRPS34 MRPS5 MRPS7 MRPS9 MSI1 MSI2 MYBBP1A MYH10 MYH11 MYH14 MYH4 MYH7 MYH9 MYL12B MYL6 MYO1B MYO6 NACA NAP1L1 NDUFA9 NEK5 NFKB1 NFKB2 NFXL1 NIPBL NOC3L NOC4L NOL9 NOM1 NONO NOP56 NOP58 NPM1 NTPCR NUCLEOLIN NUFIP1 NUFIP2 NUMA1 NUP107 NUP210L NUP93 OGT OSTC OXA1L PABPC1 PABPC3 PABPC4 PARP1 PATZ1 PCBP1 PCBP2 PCNT PFKL PFKP PGAM5 PHB1 PHB2 PHGDH PIP PKM PKP2 POLDIP3 POLR2B POLRMT POTEE POTEI PPM1G PPP1R15B PPP2R2A PPP6R3 PRDX1 PRDX3 PRDX4 PRICKLE1 PRKDC PRPF19 PRPF40A PRPF8 PRPS1 PRRC2A PRRC2B PRSS1 PRSS3 PSMA1 PSMA2 PSMA3 PSMA6 PSMA7 PSMB1 PSMB2 PSMB3 PSMB5 PSMB6 PSMB7 PSMC1 PSMC2 PSMC3 PSMC4 PSMC5 PSMC6 PSMD1 PSMD11 PSMD12 PSMD2 PSMD3 PSMD4 PSMD6 PSMD7 PTCD3 PTDSS1 PTGES3 PTPMT1 PUF60 PYCR1 PYCR3 RAB11FIP5 RAB18 RAF1 RAN RANBP2 RANGAP1 RARS1 RARS2 RBFOX2 RBM14 RBM25 RBM34 RBM39 RBM4 RBMX RCN1 RCN2 REL RELA RELB RGPD3 RHBDD2 RHOT1 RHOT2 RICTOR RIPOR1 RNF31 RNF40 RNPS1 ROMO1 RPAP1 RPL10 RPL10A RPL11 RPL12 RPL13 RPL13A RPL14 RPL15 RPL17 RPL18 RPL18A RPL19 RPL21 RPL22 RPL23 RPL23A RPL24 RPL26 RPL27 RPL27A RPL28 RPL29 RPL3 RPL30 RPL31 RPL32 RPL35 RPL35A RPL36A RPL37A RPL38 RPL4 RPL5 RPL6 RPL7 RPL7A RPL8 RPLP0 RPLP1 RPLP2 RPN1 RPN2 RPS10 RPS11 RPS12 RPS13 RPS14 RPS15A RPS16 RPS17 RPS18 RPS19 RPS2 RPS20 RPS23 RPS24 RPS25 RPS26 RPS27 RPS27A RPS27L RPS28 RPS29 RPS3 RPS3A RPS4X RPS5 RPS6 RPS7 RPS8 RPS9 RRP12 RRP1B RSL1D1 RTCB RUVBL1 RUVBL2 S100A8 SARS2 SCD SCO1 SDF4 SEC16A SEC63 SERBP1 SF3B1 SF3B2 SF3B3 SFPQ SFXN1 SFXN2 SFXN4 SHMT2 SKP1 SLC16A1 SLC25A1 SLC25A10 SLC25A11 SLC25A12 SLC25A13 SLC25A19 SLC25A22 SLC25A3 SLC25A4 SLC25A5 SLC25A6 SLC39A14 SLC3A2 SLX9 SMC1A SMC3 SMN2 SNAP29 SNRNP200 SNRNP70 SNRPA SNRPB SNRPC SNRPD1 SNRPD2 SNRPD3 SNRPE SNRPF SON SP1 SPAG5 SRP14 SRP9 SRPRB SRRM1 SRRM2 SSR1 SSR3 SSR4 STAU1 STUB1 SUCLA2 SUCLG1 SV2A SYNCRIP SYNE1 SYNE2 TAF15 TANK TAP2 TARBP1 TBK1 TBL2 TCERG1 TCP1 TECR TFG THRAP3 TIMM13 TIMM23 TIMM29 TIMM50 TIMM8A TIMM8B TMEM165 TMEM33 TMPO TOMM20 TOMM70 TPM1 TPM3 TPM4 TRABD TRAF2 TRAF3 TRAF5 TRAP1 TRIM27 TRIM28 TRIM4 TROAP TSLIG3A TTN TUBA1A TUBA1B TUBA1C TUBA3D TUBA4A TUBA4B TUBA8 TUBB TUBB1 TUBB2A TUBB2B TUBB3 TUBB4A TUBB4B TUBB6 TUBB8 TUFM TXN TXNDC5 TYK2 TYSND1 UBAP2L UBE2O UBR4 UBR5 UQCRH USH2A USO1 USP19 USP34 USP9X VARS1 VEZF1 VIM VKORC1 VPS13B VPS35 WDR6 WIZ XIAP XPNPEP3 XPO1 YBX1 YBX3 YME1L1 YTHDC2 YTHDF2 YWHAG YWHAQ YWHAZ YY1 ZBTB44 ZC3H18 ZC3HAV1 ZFP64 ZFR ZNF146 ZNF281 ZNF326 ZNF655 ZNF664 ZNG1F ZNHIT3
Column: pr5b01004_si_002.xlsx-Interaction_data-Unnamed_1
Caption: pr5b01004_si_002.xlsx

Genes (61): ACSL3 AIFM1 ATP5F1C ATP5MK ATP5PF ATP5PO BIRC2 BIRC3 CDC37 DIABLO DNAJA3 DYRK1A FKBP8 HACD3 HIP1 HLA-A HLA-B HLA-C HNRNPM HSP90AA1 HSPD1 HTRA2 IKBKG KTN1 NFKB1 NUMA1 PRDX4 PRICKLE1 PRKDC PSMA1 PSMC1 PSMC2 PSMC5 RAB11FIP5 RANBP2 RANGAP1 RELA RELB RHOT2 RPL10 RPL17 RPL19 RPL24 RPS10 RPS6 RPS9 SLC25A10 SLC25A11 SLC25A12 SLC25A13 SSR4 TANK TBK1 TIMM13 TIMM23 TRAF2 TRAF3 TRAF5 TRIM28 USP9X XIAP
Column: pr5b01004_si_002.xlsx-Node_data-Unnamed_0
Caption: pr5b01004_si_002.xlsx

Paper: PMC5295629
